Paper: PMC7195423
Source: Rummagene, which extracts columns of genes from supplementary tables. Genes are given as human symbols even where the study used another organism, and not in the table's order.

Column: 41419_2020_2506_MOESM3_ESM.xls-Sheet1-Table_S3_mRNAs_variation_abundance_2-fold_in_LINC01116-knockdown_Ln229_cells
Caption: P < 0.05, false discovery rate (FDR) < 0.05) (Fig. 3a and Supplementary Table **S3**)  Supplementary TableS3
Genes (568): AADAT ABCA1 ABCA5 ABCC2 ABCC3 ACSL5 ACSS2 ADAM12 ADAM22 ADAMTS1 ADAMTS6 ADGRF1 ADGRG1 ADM2 AFAP1L2 AGL AGT AHNAK2 AKAP9 AKNA AKR1B10 AKR1C1 AKR1C2 AKR1C3 ALDH1L2 AMBP AMPH ANGPTL4 ANKDD1B ANKH ANKRD1 ANKRD12 ANKRD30A ANXA2 AP5Z1 APOBEC3B APOBEC3G APOLD1 ARAP2 ARHGAP19 ARHGAP26 ARHGAP5 ARHGEF39 ARID4A ARID4B ARL3 ARL5B ARSG ASPNAT ASS1 ATM ATOH8 ATOSA ATP11C ATP13A3 ATP2B1 ATP5F1C ATP6V1C2 ATP7A ATRX AUNIP AXL BATF3 BCL2A1 BFSP1 BHLHA15 BHLHE41 BICDL1 BIRC3 BIRC5 BIRC6 BLACAT1 BLTP1 BMP2 BOD1L1 BOLA1 BOLA2-SMG1P6 BPTF BRWD1 BZW2 C1orf116 C21orf58 C2orf76 CADPS2 CAPS CAV1 CAV2 CCDC18 CCDC186 CCDC80 CCDC88A CCN1 CCN2 CCNB1 CCNB2 CCPG1 CD14 CDC25C CDC42BPA CDH19 CDKN3 CELSR1 CEMIP CENPE CENPH CENPL CENPU CEP20 CEP290 CEP350 CETN3 CHAC2 CHAF1B CHD1 CHD9 CHIC1 CHN1 CKS1B CKS2 CLCN7 CLOCK CMC2 CMC4 CNN1 CNN3 COA5 COL19A1 COL24A1 COL7A1 COMMD3 CORO1A COX7B COXFA4 CPA4 CPED1 CPSF4L CRABP2 CREBRF CROCC CRYBG3 CXCL8 CYB561 CYB5R2 CYP1A1 CYP4F11 DACT1 DDX60 DENND4C DHFR DHRS3 DIAPH2 DIPK2A DKK1 DLC1 DMTN DMXL1 DMXL2 DNAH11 DNAJB9 DNAJC10 DNER DOCK11 DPM3 DST DYNC2H1 DYNLT1 DYNLT4 EBF3 ECM2 ECSCR EDEM3 EEA1 EFCAB5 EFEMP1 EGR3 EML5 EMP1 ENO3 EPHX1 ERO1B ESCO1 ESF1 F2RL3 FAM216A FAM229B FAM78B FANCD2 FBLIM1 FBXO4 FBXW10B FDCSP FGF12 FGF13 FGFBP3 FICD FKBP11 FMN1 FOSB FOXP3 FREM1 FST FSTL1 FTH1 FYB1 GAP43 GCC2 GCLC GCNA GCNT3 GDF15 GEMIN6 GFPT1 GINS2 GINS4 GJA5 GLYATL2 GOLGA4 GOLGA7B GOLGB1 GPM6B GPNMB GPRC5A GPRC5B GSTA4 GTSE1 H2AC25 HAPLN1 HBEGF HECTD1 HECW2 HELZ2 HHIP HID1 HIVEP1 HJURP HMGB2 HMGCS1 HMOX1 HOXA2 HOXA3 HOXA5 IAH1 ID1 ID2 ID3 IFI6 IFIH1 IFITM10 IFT20 IFT80 IGFBP3 IGFBP4 IGFBP6 IL12RB1 IL1B IL21R IL4I1 IL7 INHBE INPP4B IPMK IQCK ISG15 ITGA11 ITGA4 ITGAM ITGAX ITGB2 ITGB3BP ITGB7 JAKMIP3 JMY KCNE4 KCNH3 KIF20A KIF21A KLHL24 KRT14 KRT15 KRT6C KRT81 KRT86 KRT9 KSR2 KTN1 KYNU LAD1 LHX6 LIPG LPAR6 LRP1B LRRC15 LRRC58 LRRCC1 LRRK2 LSAMP LSM3 LSS LTF LTN1 LY6K LYPD1 LYPD3 LYRM9 LYST MAD2L2 MAG MAGEA10 MAP3K2 MAPK8IP2 MED31 MGAM2 MGAT4B MGST1 MIA2 MIA3 MIB1 MLF1 MMP9 MMRN2 MOB1B MOXD1 MPZ MROH1 MRPL13 MRPL58 MRPS23 MSC MSS51 MTX3 MUC13 MVP MXD3 MXRA5 MYCBP2 MYO1F MYPN MYSM1 N4BP2 NACAD NAMPT NBEA NCAPH NCF2 NCOA3 NDRG1 NEDD9 NEK10 NEMF NF1 NFXL1 NKTR NMT2 NNMT NPR3 NR1D1 NR2F1 NR4A2 NRCAM NREP NRG1 NTNG1 NUCB2 NUPR1 NUSAP1 NXPH4 OAS2 OIP5 ORC6 OSGEPL1 OSGIN1 P2RY11 P2RY6 PANX2 PARP14 PARPBP PBK PCDH1 PCLAF PCM1 PDZRN3 PEX39 PFDN4 PGAP1 PGD PHF19 PICK1 PIGBOS1 PIK3C2A PIMREG PKD1 PKDCC PLAT PLCB4 PLEKHF1 PLIN4 POLB POLR2K PPP1R3C PRC1 PRCD PRIM1 PRIMPOL PRKAA2 PRKAG2 PROX1 PRR11 PRTFDC1 PTGS2 PYROXD1 RAB11FIP4 RAB3B RAD50 RAD51AP1 RALGAPA1 RARB RB1CC1 RBIS RBP1 RCC2 REL RENBP RESF1 REV3L RFC5 RHOJ RICTOR RIF1 RIGI RNF128 RNMT ROCK1 ROCK2 ROR1 RORA RPA3 RPL22L1 RPL26 RPL31 RPL36AL RPS29 RPS3A RPS7 RRAGD RRM2B RSAD2 RTN4R RUMY1 RUMY2 S100A2 SACS SAMD11 SAMD9L SARS2 SAXO4 SCX SDHAF4 SEC61G SECTM1 SELENOW SENP7 SETX SGCD SH2D1B SH3TC1 SIRPA SKA3 SLC16A6 SLC16A7 SLC26A2 SLC38A1 SLC67A1 SLC6A9 SLC7A11 SLCO4A1 SLCO5A1 SLK SMAD3 SMAD6 SNRPG SOAT2 SOS2 SPA17 SPACDR SPRR2D SPRY1 SQSTM1 ST6GALNAC4 STARD3NL STC1 STC2 STK31 STK32A STMN1 STRA6 STX2 SYCE2 SYN3 SYT14 SYVN1 TAGLN TBC1D4 TBCE TCN2 TEFM TGM2 TIMP3 TK1 TMEM106C TMEM128 TMEM150A TMEM171 TMEM198 TMEM255B TMEM45A TMEM87B TMF1 TMOD2 TNIP3 TOGARAM1 TPM1 TPR TPX2 TRABD2B TRIB3 TRIM16 TRIM23 TRIM54 TRIP11 TRNAU1AP TRPM3 TRPM7 TSKU TTC3 TUBA1B TUBB6 TYMS UAP1L1 UBE2T UBN2 UNC13A UNC5B USO1 USP25 USP34 VEGFC VPS13A VPS13C WASHC4 WFS1 WNT5A XAF1 XKR5 YAE1 YEATS4 YWHAE ZBTB20 ZBTB41 ZFYVE16 ZMYM2 ZNF268 ZNF292 ZNF488 ZNF518A ZNF644 ZNF721 ZNF738 ZP4
